Paper: PMC6109081 (part 1 of 6)
Source: Rummagene, which extracts columns of genes from supplementary tables. Genes are given as human symbols even where the study used another organism, and not in the table's order.

Column: 41598_2018_30579_MOESM2_ESM.xlsx-Transcriptomics-GeneSymbolUsedByAuthor
Caption: among 95 total unique genes harboring one or more risk variants (Supplementary Dataset # **2**)  Dataset 2
Genes (2388): A2ML1, ABAT, ABCA12, ABCA13, ABCA5, ABCA6, ABCA8, ABHD12, ABHD5, ABI3BP, ABL2, ABLIM1, ABLIM2, ABLIM3, ABR, ABTB3, ACAA1, ACADM, ACADSB, ACKR3, ACOT11, ACOT9, ACOX1, ACOX2, ACOX3, ACP3, ACR, ACSBG1, ACTA2, ACTC1, ACTG2, ACTL6A, ACVR1, ACVR1C, ADA, ADAM12, ADAM8, ADAMDEC1, ADAMTS19, ADAMTS4, ADAMTS9, ADAMTSL3, ADAMTSL4, ADAR, ADCK1, ADCY3, ADGRE2, ADGRF1, ADGRF5, ADGRG6, ADGRL2, ADGRV1, ADH1A, ADH1B, ADH1C, ADH4, ADH7, ADIPOR2, ADIRF, ADK, ADORA2B, ADRA1D, ADRA2A, ADRB2, ADSL, AEBP1, AFDN, AGER, AGFG2, AGR2, AGRN, AHNAK, AIF1L, AIFM2, AIM2, AIRE, AJUBA, AKIP1, AKTIP, ALAD, ALCAM, ALDH1A1, ALDH1L1, ALDH1L2, ALDH2, ALDH3A1, ALDH3A2, ALDH3B2, ALDH4A1, ALDH9A1, ALG1, ALG3, ALOX12, ALOX15B, ALS2CL, AMFR, AMIGO2, AMOTL2, ANGPT2, ANGPTL1, ANGPTL2, ANGPTL7, ANK3, ANKDD1A, ANKMY2, ANKRD1, ANKRD22, ANKRD35, ANKRD37, ANLN, ANO1, ANP32E, ANTXR1, ANXA1, ANXA11, ANXA2, ANXA3, ANXA8, ANXA9, AOC3, AOX1, AP1B1, AP1G1, AP1S2, AP2A2, AP2B1, APBB2, APC, APC2, APLN, APMAP, APOBEC3A, APOBEC3B, APOC1, APOE, APOL1, APOL6, APOLD1, AQP1, AQP3, AQP5, AQP9, AR, ARF6, ARG1, ARHGAP10, ARHGAP27, ARHGAP32, ARHGAP5, ARHGEF10L, ARHGEF26, ARK2N, ARL1, ARL4D, ARMC2, ARMC9, ARPC1B, ARSF, ARSI, ART4, ASAH1, ASAP3, ASB2, ASB9, ASIC2, ASNS, ASPA, ASPHD1, ASPM, ASPN, ATAD2, ATF3, ATF4, ATG9B, ATOH8, ATOSA, ATP10B, ATP13A4, ATP1A2, ATP1B1, ATP1B3, ATP5PF, ATP6V0A4, ATP6V1C1, ATP6V1C2, ATR, ATXN7, AUNIP, AURKA, AURKB, AZGP1, B2M, B3GALT4, B3GNT3, B3GNT8, B4GALT2, BACH1, BAIAP2, BAMBI, BANF1, BARX1, BARX2, BASP1, BATF2, BAZ1A, BBC3, BBOX1, BBS5, BCAS1, BCAT1, BCHE, BCL11A, BCL2A1, BCL2L12, BCL7A, BEX3, BEX4, BGN, BHMT2, BID, BIRC5, BLM, BLNK, BMP5, BMP8B, BMS1, BMX, BNC1, BNIPL, BOC, BOLA2B, BOP1, BPIFB1, BPIFB2, BPIFB4, BRCA1, BRCA2, BRI3BP, BRIX1, BRMS1L, BSPRY, BST2, BTC, BTG2, BTG3, BUB1, BUB1B, C11orf24, C19orf33, C1QTNF6, C1QTNF7, C1orf115, C1orf116, C1orf21, C20orf141, C4BPA, C6orf141, C6orf15, C7, C8orf33, CA13, CA9, CAB39L, CABYR, CACNA2D3, CADM1, CALB1, CALML3, CALU, CAMK1D, CAMK2G, CAMK2N1, CAMSAP2, CAPN1, CAPN14, CAPN6, CAPNS2, CARD14, CARD6, CARF, CASP8, CASQ2, CAST, CAVIN2, CBL, CBR3, CBS, CBX3, CBX7, CCDC120, CCDC198, CCDC3, CCDC6, CCDC69, CCL11, CCL15, CCL19, CCL20, CCL3, CCL3L3, CCL4, CCL8, CCN1, CCN2, CCN4, CCN5, CCNB1, CCNB2, CCND1, CCNDBP1, CCNE1, CCNG2, CCNH, CCNT2, CCR1, CCT5, CCT6A, CD14, CD1A, CD1E, CD2, CD24, CD38, CD46, CD59, CDA, CDC20, CDC25A, CDC25B, CDC42EP1, CDC42EP4, CDC45, CDC6, CDCA2, CDCA3, CDCA5, CDCA7, CDCA8, CDH1, CDH11, CDH12, CDH19, CDH22, CDH3, CDK14, CDK16, CDK2, CDK4, CDK6, CDK7, CDKL5, CDKN2B, CDKN3, CDS1, CEACAM1, CEACAM3, CEACAM5, CEACAM6, CEACAM7, CEBPB, CEMIP, CEMIP2, CENPA, CENPE, CENPF, CENPK, CENPN, CENPW, CEP55, CERS3, CES1, CES2, CFAP251, CFD, CFH, CFL1, CGAS, CGNL1, CH25H, CHD6, CHEK1, CHEK2, CHGA, CHI3L1, CHN1, CHRDL1, CHRNA1, CHRNA7, CHST11, CHST2, CHSY1, CHTF18, CHURC1, CIBAR1, CIDEA, CILP, CIMAP2, CIPC, CIRBP, CITED2, CKMT1B, CKS1B, CKS2, CLC, CLCA4, CLDN1, CLDN17, CLDN3, CLDN4, CLDN5, CLDN7, CLEC10A, CLEC3B, CLEC4E, CLIC3, CLIC4, CLK1, CLMB, CLTB, CLU, CLYBL, CMAS, CMSS1, CMTM3, CNBP, CNFN, CNKSR3, CNN1, CNN3, CNTFR, CNTN2, COBL, COBLL1, COL10A1, COL11A1, COL12A1, COL13A1, COL14A1, COL18A1, COL1A1, COL1A2, COL27A1, COL3A1, COL4A1, COL4A2, COL4A4, COL4A6, COL5A1, COL5A2, COL5A3, COL6A1, COL6A2, COL6A3, COL7A1, COL8A1, COLGALT1, COMTD1, CORO1A, COTL1, COX16, COX17, COX7A1, COXFA4L3, CPA4, CPEB2, CPEB3, CPEB4, CPM, CPN2, CPNE3, CPNE6, CPNE8, CPVL, CPXM1, CPXM2, CRABP1, CRABP2, CRAT, CRCT1, CRIP1, CRIP2, CRISP2, CRISP3, CRKL, CRLF1, CRNN, CRTAC1, CRYAB, CRYBG2, CRYBG3, CRYL1, CRYM, CSAG1, CSAG2, CSDE1, CSE1L, CSF2, CSF3, CSK, CSNK1E, CSRP1, CST1, CSTA, CSTB, CSTF1, CTDSPL, CTHRC1, CTLA4, CTNNA1, CTNNA2, CTNNBIP1, CTNND1, CTSC, CTSG, CTSK, CTSL, CTSZ, CTTN, CTTNBP2, CXCL1, CXCL10, CXCL11, CXCL12, CXCL13, CXCL14, CXCL17, CXCL2, CXCL3, CXCL5, CXCL6, CXCL8, CXCL9, CXCR2, CYBRD1, CYP11B1, CYP1A1, CYP24A1, CYP26A1, CYP27B1, CYP2C18, CYP2C9, CYP2E1, CYP2J2, CYP3A4, CYP3A5, CYP3A7, CYP4B1, CYP4F12, CYP4F3, CYP4F8, CYP4X1, CYRIA, CYRIB, CYTL1, DAAM2, DACT1, DAPP1, DARS2, DAXX, DBF4, DBNL, DCAF13, DCBLD1, DCC, DCHS1, DCLK1, DCTN2, DDAH1, DDX39A, DEFB105A, DENND2C, DEPDC1, DEPDC1B, DEPTOR, DERL1, DES, DGKA, DGKD, DHCR24, DHCR7, DHRS1, DHRS3, DHRS9, DIO2, DLG2, DLG3, DLGAP5, DMD, DMRTA1, DNAJA1, DNAJA3, DNAJC2, DNAJC5G, DNASE1L3, DNMT1, DNMT3B, DNTTIP1, DOCK3, DOCK9, DOK4, DPM1, DPM2, DPP3, DPT, DPY19L4, DRC11, DSCC1, DSG2, DSP, DST, DTL, DUOX1, DUSP1, DUSP10, DUSP2, DUSP22, DUSP5, DUSP6, DVL1, DVL3, DYNLRB1, DYNLT3, DYRK3, E2F1, E2F3, E2F6, E2F7, E2F8, EBF3, EBNA1BP2, ECHDC2, ECHDC3, ECM1, ECRG4, ECT2, EDA, EDN3, EDNRA, EEF1A1, EEIG1, EFCC1, EFNA1, EFNA3, EFNB1, EFNB2, EFS, EGFL6, EGR1, EGR2, EHD1, EHD3, EHF, EIF2AK2, EIF4B, EIF4E3, EIF4EBP2, EIF5A2, EIF6, ELF3, ELMO2, ELOVL6, EMC3, EME1, EMILIN3, EMP1, ENAH, ENC1, ENG, ENPP1, ENTPD1, ENTREP1, EOLA1, EPB41L3, EPB41L4A, EPB41L4B, EPC1, EPCAM, EPHA1, EPHA10, EPHA2, EPHB6, EPHX1, EPHX2, EPHX3, EPN3, EPPK1, EPS8L1, EPS8L2, ERBB2, ERBB3, ERCC5, EREG, ERH, ERMP1, ERO1A, ESM1, ESPL1, ETFDH, ETHE1, ETV1, EVPL, EXPH5, EYA2, F10, F13A1, F2R, F2RL1, F2RL2, FA2H, FABP3, FADD, FADS1, FADS2, FAM107A, FAM110D, FAM135A, FAM13A, FAM162B, FAM20A, FAM3B, FAM3C, FAM3D, FAM89A, FAM90A1, FANCA, FANCE, FANCG, FANCI, FAP, FARP1, FAS, FAXDC2, FBLIM1, FBLN1, FBN2, FBXL16, FBXL19, FBXO3, FBXO4, FBXO5, FBXW7, FCER1A, FCGBP, FCGR2A, FCGR3A, FCGR3B, FCHO2, FEN1, FER, FETUB, FGF12, FGF18, FGF19, FGF3, FGF4, FGFR1, FGFR2, FGFR3, FGR, FHL1, FHL2, FHOD1, FIGNL1, FIRRM, FJX1, FKBP10, FKBP11, FKBP3, FKBP7, FLG, FLI1, FLNC, FLVCR1, FMNL2, FMO2, FMO3, FN1, FNBP1, FNDC1, FNDC3B, FNDC4, FOS, FOSB, FOXD2, FOXM1, FOXO1, FOXP1, FPR1, FRMD4B, FRS2, FSCN1, FST, FSTL1, FTL, FUT2, FUT3, FUT5, FUT6, FUT7, FXR1, FXYD1, FYCO1, FYN, FZD6, FZD9, G0S2, G3BP1, GAB2, GABRP, GADD45B, GADD45G, GAL, GALNT12, GALNT16, GALR1, GAS1, GATM, GBP1, GBP5, GCHFR, GCLM, GCNT2, GCNT3, GDA, GDF10, GDF15, GDPD3, GEM, GEMIN6, GGA1, GGH, GGT6, GGT7, GINS1, GINS2, GIPC1, GJB2, GJB7, GLI1, GLIPR1, GLIS3, GLP2R, GLS, GLTP, GMDS, GMEB2, GMNN, GMPS, GNA12, GNA15, GNAQ, GNAS, GNAZ, GNE, GNG12, GNG4, GNG7, GNGT1, GNPNAT1, GNRHR, GOLIM4, GOLM1, GOLPH3L, GP1BB, GPD1L, GPER1, GPNMB, GPR39, GPR87, GPRC5D, GPSM1, GPT2, GPX3, GPX7, GRB10, GRB2, GRB7, GREM1, GREM2, GRHL1, GRHL3, GRK4, GRM3, GRP, GRPEL2, GSDME, GSN, GSR, GSTM5, GSTP1, GTSE1, GUCY1A1, GULP1, GYS2, GZMB, H2AC18, H2AC20, H2AC21, H2AJ, H2AZ1, H2AZ2, H4C11, H4C12, HACD3, HAS3, HAT1, HAVCR2, HAX1, HBA2, HBB, HBEGF, HCK, HDAC5, HDAC9, HDHD2, HEBP2, HELLS, HEMGN, HERC6, HES4, HEY1, HEYL, HIF1A, HIGD1A, HIPK2, HK2, HLA-B, HLA-C, HLA-DRA, HLA-F, HLCS, HLF, HLTF, HMGA2, HMGB3, HMGCS1, HMGN5, HMMR, HMOX1, HOMER1, HOMER3, HOPX, HOXA4, HOXA9, HOXB2, HOXC13, HOXC9, HOXD10, HPGD, HPRT1, HPSE, HS3ST1, HSD11B1, HSD17B4, HSP90AA1, HSP90AB1, HSP90B1, HSPA1A, HSPA6, HSPB2, HSPB3, HSPB8, HSPD1, HSPE1, HSPH1, HTR1E, HTRA1, HTRA3, HYOU1, ICAM1, ICAM3, ICAM4, ID4, IDNK, IDO1, IFI16, IFI27, IFI30, IFI44, IFI44L, IFI6, IFIT2, IFIT3, IFITM1, IFNA6, IFNE, IGDCC4, IGF2BP2, IGF2BP3, IGFBP2, IGFBP3, IGFBP6, IGFBP7, IGFL1, IGFL2, IGSF8, IKBIP, IKZF2, IL11, IL13, IL17D, IL17RC, IL18, IL1A, IL1B, IL1R2, IL1RN, IL22RA1, IL24, IL2RA, IL32, IL33, IL36A, IL36G, IL4I1, IL6, IL7R, INF2, INHBA, INPP1, INPP5A, INTS15, IPO9, IQCN, IQGAP2, IRAG1, IRS1, ISG15, ISL1, ITCH, ITGA11, ITGA3, ITGA6, ITGA7, ITGA8, ITGA9, ITGAV, ITGAX, ITGB1, ITGB1BP1, ITGB4, ITIH5, ITM2A, ITPKA, ITPKC, ITPR2, ITPR3, ITPRID2, ITSN2, IVL, IVNS1ABP, JAG2, JAK2, JAM3, JCHAIN, JKAMP, JPH2, KALRN, KANK1, KANK2, KAT2B, KATNBL1, KBTBD11, KCNB1, KCNH2, KCNJ14, KCNJ15, KCNK15, KCNMA1, KCNMB1, KCNN2, KCTD1, KCTD3, KDELR3, KHDC1, KIAA0232, KIF11, KIF13B, KIF14, KIF15, KIF18A, KIF1C, KIF20A, KIF23, KIF26B, KIF2C, KIF3C, KIF4A, KIFC1, KLF4, KLF5, KLF7, KLF8, KLHDC8A, KLHDC8B, KLHL7, KLK10, KLK11, KLK12, KLK13, KLRC1, KMT5B, KNL1, KNSTRN, KNTC1, KPNA2, KREMEN1, KRT13, KRT14, KRT15, KRT16, KRT17, KRT19, KRT24, KRT31, KRT32, KRT34, KRT4, KRT7, KRT78, KRT8, KRTAP19-1, KRTAP3-2, KRTAP4-12, KRTAP8-1, KTN1, KYNU, LAGE3, LAMA1, LAMA3, LAMB1, LAMB3, LAMB4, LAMC2, LAMP3, LAMP5, LAPTM4B, LBH, LCE2A, LCN2, LCP2, LDB3, LDHB, LDHD, LEF1, LEMD1, LEPR, LGALS1, LGALS3, LGI1, LHCGR, LHFPL2, LHX2, LIFR, LILRB2, LILRB3, LIMS1, LIMS2, LIPG, LIPH, LLGL2, LMBRD1, LMNB1, LMO2, LMO7, LMOD1, LNX1, LONRF2, LOX, LOXL2, LPAR6, LPCAT1, LPIN1, LPP, LRATD1, LRFN4, LRG1, LRP10, LRP12, LRP8, LRR1, LRRC15, LRRC20, LRRC8D, LRRFIP2, LRRK2, LSS, LTA4H, LTBP1, LTBP2, LTBP3, LTBP4, LTBR, LTO1, LUM, LY9, LY96, LYNX1, LYPD1, LYPD2, LYPD3, LYVE1, LYZ, MAB21L2, MAB21L3, MACO1, MAD2L1, MAD2L2, MAFF, MAGEA1, MAGEA12, MAGEA2B, MAGEA3, MAGEA4, MAGEA6, MAGEA9, MAGED1, MAGED4, MAL, MALL, MALT1, MAMDC2, MAML3, MANSC1, MAOA, MAOB, MAP2K4, MAP3K20, MAP3K4, MAP3K9, MAPK13, MAPK3, MAPK7, MAPK8, MAPKAPK3, MAPT, MARCKSL1, MASP1, MAST4, MATN2, MBD2, MBOAT2, MBP, MCF2L, MCM10, MCM2, MCM4, MCM5, MCM6, MCM7, MCM8, MDK, MDM4, MECOM, MECP2, MED6, MEIS1, MELK, MEN1, MEST, MET, MEX3B, MFAP2, MFAP4, MFHAS1, MFSD12, MGLL, MGST2, MICU3, MIEF2, MIF, MINDY1, MISP, MKNK2, MLF1, MLLT11, MMD, MMP1, MMP10, MMP11, MMP12, MMP13, MMP14, MMP19, MMP2, MMP3, MMP7, MMP9, MMRN1, MND1, MOCS3, MOS, MPC1, MPG, MPP7, MPZL2, MRE11, MREG, MRGPRF, MROH6, MRPL11, MRPL21, MRPL36, MRPS17, MS4A5, MS4A7, MSANTD3, MSH2, MSH6, MSN, MSRA, MT1G, MT1M, MT1X, MTERF3, MTERF4, MTFR2, MTHFD1L, MTHFD2, MTURN, MUC1, MUC15, MUC20, MUCL1, MUCL3, MUSTN1, MVK, MXD1, MXI1, MXRA5, MXRA8, MYBL2, MYC, MYCN, MYD88, MYEOV, MYH11, MYL5, MYL9, MYLK, MYNN, MYO10, MYO18A, MYO1A, MYO1B, MYO5A, MYO5B, MYO5C, MYO6, MYOC, MYOCD, MYOM1, MYRIP, N4BP3, NAAA, NADSYN1, NAGK, NAIP, NAPRT, NASP, NAV2, NBEA, NBEAL2, NCAPH, NCBP2, NCF2, NCOA1, NCOR1, NDC80, NDFIP2, NDRG2, NDUFB9, NDUFS6, NEBL, NECTIN4, NEDD9, NEFL, NEK2, NELL2, NETO1, NETO2, NEU3, NEXN, NF2, NFAT5, NFATC1, NFATC4, NFE2L3, NFIA, NFIL3, NFIX, NFKBIE, NGB, NHERF1, NHP2, NIBAN1, NIBAN2, NID2, NIPAL2, NLGN1, NLGN4X, NLRC3, NLRP1, NLRX1, NMB, NMI, NMRK1, NMU, NMUR1, NNMT, NOCT, NOLC1, NOP53, NOP58, NOS1, NOSTRIN, NOTCH2, NOX4, NOXO1, NPAS2, NPEPPS, NPPC, NPTX1, NPY, NR2F1, NR3C1, NR3C2, NR4A3, NREP, NRG1, NRG2, NRP2, NRXN3, NSUN2, NT5C2, NTF3, NTN1, NTN4, NUAK1, NUCB2, NUDCD1, NUDT1, NUF2, NUP107, NUSAP1, NXPH4, NYNRIN, OASL, OCA2, OCIAD2, OCLN, ODC1, OGFRL1, OGN, OIP5, OLFML1, OLFML2B, OPRL1, OR2A4, OR2A7, ORC6, OSBPL2, OSER1, OSM, OSR2, OSTF1, OVOL1, OXGR1, OXTR, P2RY14, P2RY2, P3H1, P3H4, P4HA1, P4HA2, P4HA3, PAAF1, PACRG, PADI1, PADI4, PAICS, PAIP1, PALM2AKAP2, PAMR1, PANX1, PAOX, PAPPA, PAQR4, PAQR8, PARD3, PARK7, PARP12, PARP14, PAX3, PAX8, PAX9, PBK, PCCA, PCDH1, PCDH17, PCF11, PCIF1, PCLAF, PCNA, PCNX1, PCOLCE, PCP4, PCSK9, PDCD4, PDCD6IP, PDE2A, PDE6A, PDGFA, PDGFRA, PDGFRB, PDGFRL, PDIA5, PDK4, PDLIM1, PDLIM2, PDLIM5, PDPN, PDS5A, PDZD2, PDZRN3, PDZRN4, PELI1, PER1, PER2, PER3, PF4, PFDN2, PFDN4, PFKFB4, PFN2, PGAP4, PGD, PGF, PGM2, PGM2L1, PGM5, PGS1, PHACTR2, PHACTR4, PHETA1, PHF23, PHLDA1, PHLDB2, PHYHD1, PHYHIP, PI16, PIAS1, PIF1, PIGR, PIK3C2B, PIK3C2G, PIK3R1, PIM1, PIM2, PIMREG, PINK1, PITX1, PKMYT1, PKP2, PKP3, PLA2G1B, PLA2G2A, PLA2G4B, PLA2G5, PLA2G7, PLAAT1, PLAAT2, PLAC8, PLAGL1, PLAU, PLAUR, PLCB1, PLCB2, PLCB4, PLCD1, PLCD4, PLCE1, PLCL2, PLD1, PLD2, PLEK, PLEKHA6, PLEKHA7, PLEKHF1, PLEKHM1, PLEKHN1, PLIN3, PLIN4, PLK1, PLN, PLOD1, PLOD2, PLOD3, PLP1, PLPP1, PLPP4, PLXNA1, PLXNB1, PMEPA1, PMM1, PNKD, PNPLA7, PNPT1, POF1B, POGLUT2, POLR1G, POLR2H, PORCN, POSTN, POTEE, POU2AF1, PPBP, PPDPF, PPFIA1, PPFIBP2, PPL, PPM1A, PPM1K, PPP1CB, PPP1R12B, PPP1R13L, PPP1R14A, PPP1R14C, PPP1R1A, PPP1R3C, PPP2CA, PPP2R2A, PPP2R2C, PRAME, PRC1, PRDM1, PRDM13, PRDX6, PRELP, PRKAR2A, PRKAR2B, PRKCA, PRKCD, PRKCE, PRKCI, PRKCZ, PRKD2, PRKDC, PROCR, PROM2, PRR15L, PRR4, PRRT3, PRSS2, PRSS21, PRSS23, PRSS27, PRSS3, PRUNE2, PSCA, PSMA6, PSMB2, PSMB3, PSMB4, PSMB9, PSMC6, PSMD11, PSMD2, PSORS1C2, PTAFR, PTCHD1, PTDSS1, PTGDS, PTGIS, PTGR1, PTGS1, PTGS2, PTHLH, PTK6, PTK7, PTN, PTPN3, PTPRE, PTPRH, PTPRK, PTPRZ1, PTRH2, PTTG1, PTX3, PUS7, PWWP2B, PXDN, PXYLP1, PYCR1, PYM1, RAB10, RAB11A, RAB11FIP1, RAB14, RAB15, RAB18, RAB23, RAB25, RAB27A, RAB27B, RAB2A, RAB31, RAB32, RAB3D, RAB3IP, RAB40A, RAB5A, RAB5B, RAB6A, RAB9A, RABAC1, RAC1, RAC2, RACGAP1, RAD21, RAD51, RAD51AP1, RAD52, RAD54B, RAD54L, RAE1, RAET1E, RAF1, RAI14, RAI2, RALA, RANBP1, RANBP9, RAP1A, RAP2A, RAP2C, RAPGEF3, RAPGEFL1, RARB, RARG, RASAL1, RASEF, RASGRP1, RASGRP2, RASSF3, RASSF5, RBBP8, RBL1, RBL2, RBM28, RBP1, RBP7, RBPMS, RCAN2, RCAN3, RCN2, RCN3, RDH12, RECK, RECQL5, RELB, RELCH, REPS2, RERG, RERGL, RFC3, RFC4, RFC5, RFFL, RFLNA, RGMA, RGN, RGS1, RGS11, RGS14, RGS16, RGS19, RGS3, RGS4, RGS5, RHBDL2, RHBG, RHCG, RHEB, RHEX, RHOA, RHOD, RHOV, RHPN2, RIF1, RIOK3, RIPK4, RIT1, RLIG1, RMND5A, RMND5B, RNASE7, RNASEH2A, RND1, RND3, RNF114, RNF125, RNF141, RNF150, RNPEPL1, ROBO2, ROCK2, ROM1, ROMO1, ROPN1L, ROR1, RORA, RPA1, RPA3, RPL15, RPL29, RPL30, RPL32, RPL39L, RPL7A, RPRML, RPS21, RPS4X, RPSA, RRAD, RRAGD, RRM2, RSAD2, RSPO1, RSRC1, RTKN2, RTN4R, RTRAF, RUFY2, RUMY1, RUNX1, RUNX2, RUNX3, RXRA, S100A10, S100A14, S100A16, S100A2, S100A7, S100A7A, S100A8, S100A9, S100B, S100P, SALL4, SAMD4A, SAMD9, SAMSN1, SAP18, SAR1B, SASH1, SBSN, SBSPON, SCAMP5, SCARA5, SCCPDH, SCEL, SCG5, SCGB3A1, SCIN, SCN10A, SCN2B, SCN4B, SCN7A, SCNN1A, SCNN1B, SDCBP2, SDHA, SDR16C5, SDS, SEC16A, SEC16B, SEC23A, SEC61G, SELENBP1, SELENOP, SEMA3C, SEMA5A, SEMA6C, SERP2, SERPINB1, SERPINB11, SERPINB13, SERPINB2, SERPINB3, SERPINB4, SERPINB6, SERPINE1, SERPINH1, SESN3, SEZ6L2, SF3B2, SFN, SFRP1, SFRP2, SFRP4, SFT2D2, SFTA2, SGCA, SGO2, SH2B3, SH2D1B, SH2D2A, SH2D4A, SH2D5, SH3BGR, SH3BGRL2, SH3BP1, SH3BP4, SH3D19, SH3GL3, SH3GLB2, SHC1, SHISA2, SHMT1, SHOX2, SHROOM3, SIM2, SIX1, SIX4, SIX5, SKA3, SKAP2, SKP2, SLA, SLAMF9, SLC12A1, SLC12A4, SLC13A4, SLC14A2, SLC16A1, SLC16A14, SLC16A3, SLC16A4, SLC16A6, SLC16A9, SLC19A1, SLC1A4, SLC20A1, SLC22A17, SLC22A4, SLC23A1, SLC24A3, SLC25A23, SLC25A32, SLC25A4, SLC26A2, SLC27A6, SLC2A1, SLC2A14, SLC2A3, SLC2A4, SLC30A4, SLC33A1, SLC35C1, SLC37A1, SLC38A6, SLC39A14, SLC39A2, SLC39A6, SLC39A8, SLC43A2, SLC44A2, SLC44A3, SLC5A1, SLC60A2, SLC61A1, SLC66A2, SLC6A1, SLC6A4, SLC6A8, SLC7A1, SLC7A2, SLC7A4, SLC7A7, SLC9A2, SLC9A9, SLFN11, SLITRK3, SLK, SLMAP, SLPI, SLURP1, SMAD1, SMAD5, SMARCA2, SMARCA4, SMC1A, SMC2, SMDT1, SMIM3, SMOC2, SMPD2, SMS, SMTN, SMYD3, SNAI1, SNAI2, SNAPC1, SNRPE, SNRPG, SNTA1, SNX10, SNX13, SNX21, SNX24, SNX3, SNX5, SNX9, SOAT1, SOCS1, SOCS3, SOD2, SOD3, SORBS1, SORBS2, SORT1, SOST, SOX11, SOX17, SOX21, SOX4, SOX6, SOX8, SP5, SPACA9, SPAG1, SPAG16, SPAG17, SPAG5, SPARC, SPARCL1, SPATA18, SPATA32, SPC25, SPDL1, SPECC1, SPEG, SPINK5, SPINK7, SPINK8, SPINT1, SPOCD1, SPP1, SPRR1A, SPRR2B, SPRR2D, SPRR3, SPTSSA, SRGN, SRP54, SRPX, SSBP2, SSH3, SSRP1, SST, ST3GAL4, ST6GALNAC1, ST6GALNAC5, ST6GALNAC6, STAP2, STARD10, STAT1, STAT3, STAT5B, STC2, STEAP1, STEAP3, STK17A, STK17B, STK24, STK3, STK31, STK39, STK40, STMN1, STN1, STOML2, STRADB, STX1A, STYK1, SUCLG2, SULF1, SULF2, SULT2B1, SUMF1, SUSD4, SUV39H1, SUV39H2, SVIL, SYNDIG1, SYNE3, SYNGR1, SYNM, SYNPO2, SYNPO2L, SYT12, SYT15, SYT8, SYTL1, SYTL2, TAC4, TACC2, TAF9, TAFA5, TAGLN, TAGLN2, TAP1, TATDN1, TBC1D17, TBL1XR1, TBXAS1, TCAP, TCEA3, TCEAL1, TCEAL9, TCF15, TCF3, TCIM, TCOF1, TCP11L2, TDO2, TEAD4, TEC, TECR, TEDC2, TEF, TENM2, TENT5B, TEP1, TESK2, TF, TFAP2A, TFAP2B, TFAP2C, TFF2, TFF3, TFRC, TGFBI, TGFBR3, TGM1, TGM2, TGM3, TGM5, TGS1, THBS1, THBS2, THSD4, THY1, TIAM1, TICAM1, TIFA, TIMELESS, TIMP1, TIMP2, TIMP3, TJP1, TJP2, TJP3, TK1, TLE4, TLE5, TLR2, TLR3, TM4SF19, TM7SF2, TMBIM1, TMCO4, TMED10, TMEM100, TMEM125, TMEM132A, TMEM154, TMEM184B, TMEM185B, TMEM200A, TMEM254, TMEM263, TMEM35A, TMEM40, TMEM45A, TMEM45B, TMEM61, TMEM79, TMEM80, TMEM97, TMEM9B, TMOD1, TMOD3, TMPRSS11A, TMPRSS11B, TMPRSS11D, TMPRSS11E, TMPRSS2, TMSB10, TMT1A, TMX1, TNC, TNFAIP3, TNFAIP6, TNFRSF10B, TNFRSF12A, TNFRSF13B, TNFRSF18, TNFRSF6B, TNFSF10, TNFSF18, TNFSF4, TNNI2, TNS1, TNS4, TNXB, TOLLIP, TOM1L2, TOP2A, TOPBP1, TP53I3, TP53INP2, TP53RK, TP63, TPCN1, TPD52L1, TPD52L2, TPM1, TPM2, TPRG1, TPRG1L, TPSB2, TPT1, TPX2, TRAF5, TRAIP, TRAM2, TRAPPC1, TRARG1, TREM1, TREM2, TRIM13, TRIM16, TRIM29, TRIM38, TRIM6, TRIM63, TRIM7, TRIO, TRIOBP, TRIP10, TRIP13, TROAP, TRPC4, TRPM6, TSC22D4, TSHB, TSPAN6, TSPO, TST, TTC9, TTK, TTLL5, TTYH1, TTYH3, TUBB, TUBB3, TUSC3, TXNDC16, TXNIP, TXNL1, TYMS, TYRO3, U2SURP, UACA, UBE2C, UBE2G1, UBE2S, UBE2T, UBL3, UBXN10, UCHL1, UCK2, UCP2, UGT1A6, UGT1A8, UHRF1, ULK3, UNC13B, UNC93A, UPK1A, UPK3B, USP18, USP46, USP54, USP6NL, VASN, VAT1, VAV2, VAV3, VCAN, VCX, VCX2, VCX3A, VDAC1, VDR, VEGFA, VEGFD, VEZF1, VIT, VMO1, VMP1, VOPP1, VPS25, VPS37B, VPS4B, VPS9D1, VRK1, VSIG2, VSIR, VSX1, VTI1B, WARS1, WASF2, WASL, WDHD1, WDR26, WDR54, WDR72, WFDC8, WIF1, WIPF1, WNK1, WNK4, WNT10B, WNT2, WNT4, WNT5A, WNT5B, WT1, WWC1, XAF1, XG, XPR1, XRCC1, XRCC5, YBX1, YEATS2, YIF1A, YOD1, YWHAH, ZAP70, ZBED2, ZBTB16, ZBTB46, ZBTB47, ZBTB7A, ZC3H12A, ZC3HAV1L, ZDHHC11, ZDHHC13, ZFAND2B, ZFP64, ZHX1, ZHX3, ZMYND8, ZNF101, ZNF12, ZNF185, ZNF217, ZNF219, ZNF281, ZNF33A, ZNF365, ZNF395, ZNF426, ZNF469, ZNF562, ZNF57, ZNF587, ZNF750, ZNF75D, ZNF91, ZNRF1, ZSCAN18, ZWINT, ZXDA

Column: 41598_2018_30579_MOESM2_ESM.xlsx-SN_Variation-Gene_Symbol_Used_By_the_Author
Caption: among 95 total unique genes harboring one or more risk variants (Supplementary Dataset # **2**)  Dataset 2
Genes (92): ACAD10, ADH1A, ADH1B, ADH1C, ADH4, ADH6, ADH7, ALDH2, ANP32A, BRCA1, BRCA2, BRIP1, CASP3, CASP8, CCND1, CHEK2, CRNN, CSF1, CSNK1A1, CYP11A1, CYP1A1, CYP1B1, CYP2A6, CYP2E1, CYP3A5, CYP3A7, EPHB1, ERBB2, ERCC2, FANCE, FAS, FEN1, FLACC1, FLT3, GSTM1, GSTP1, GSTT1, GTF2H3, HAP1, HEATR3, HECTD4, HELQ, IL2, IRF7, MAP3K9, MDM2, MDM4, MGMT, MMP7, MPG, MSH2, MT-CO2, MTHFR, MUTYH, NQO1, NTRK2, PADI4, PDE4D, PGLYRP2, PIK3C3, PLCE1, PMS2, POLB, POLN, POLQ, PRKAR1A, PTGS2, PTPN2, RAD54B, RAD54L, RAP1A, RNF4, RUNX1, S100A14, SEMA5B, SHBG, SLC10A2, SLC52A3, SLC9A9, SMG6, SMUG1, ST6GAL1, SULT2B1, TBL1XR1, TDG, TNFRSF6B, TP53, UNC5CL, WRN, XBP1, XPC, XRCC1

Column: 41598_2018_30579_MOESM2_ESM.xlsx-CN_Variation-GeneSymbolUsedByAuthor
Caption: among 95 total unique genes harboring one or more risk variants (Supplementary Dataset # **2**)  Dataset 2
Genes (294): ABCC4, ACVR1, ADAMTS9, ADCK1, ADGRG1, ADK, AIP, AKR1C3, ANGPT2, ANKMY2, ANO1, APOL6, ARHGAP5, ASH1L, ASPN, ATP6V0E1, ATXN7, BACH1, BAGE, BANF1, BID, BIRC2, BIRC3, BNIP3L, BPIFB4, BRIX1, BRMS1, BTG2, BUB1, C11orf24, CACNA1D, CACNB2, CALU, CAMSAP2, CASP6, CCDC198, CCKAR, CCND1, CCND3, CD2, CD44, CD83, CDC25B, CDH22, CDK8, CDKAL1, CDKN2A, CEACAM6, CENPF, CFL1, CHD6, CHURC1, CLDN10, CLDN5, COL11A1, COL12A1, COL4A1, COX16, CPT1A, CRAT, CRKL, CRYBG2, CSDE1, CSE1L, CSNK1E, CSTF1, CTDSPL, CTH, CTNNA3, CTNND2, CTTN, CYP11B1, CYP4F3, DCAF13, DCC, DERL1, DGKH, DHCR7, DIAPH3, DIO2, DLC1, DNTTIP1, DOCK3, DPM1, DYNLRB1, EGFR, EHD1, EIF4EBP2, ELMO2, ENAH, ETV1, F2R, FAM13A, FAS, FBLN2, FBXO4, FGF12, FGF14, FGF19, FGF3, FGF4, FHIT, FHL2, FKBP3, FLT1, GAB2, GMEB2, GNAO1, GNAS, GNPNAT1, GPC5, GPC6, GRIK4, GRIN2B, GRM7, GSN, GSR, GSTP1, GSTT2B, HERC6, HES1, HIPK2, HLA-DRA, HTR2A, ICAM3, IDO1, IFNG, IGHMBP2, IL1RN, IL22, IL26, INSIG2, ITGA6, JKAMP, KCNH1, KCNH8, KCNK2, KIF14, KMT5B, KRT13, KTN1, LARGE1, LRFN4, LRP1B, LRP5, LRRC51, LTBP2, LTBP3, LZTS1, MAPK1, MAPK10, MAPT, MATN2, MCPH1, MED6, MEN1, MOCS3, MRPL36, MS4A7, MTERF3, MTUS1, MYC, MYEOV, NADSYN1, NCAM1, NCAPH, NCOA3, NDUFS6, NDUFV1, NEU3, NFATC1, NGB, NHP2, NMBR, NPHP4, NRG1, NRP2, NSUN2, NTRK2, OBSCN, OSER1, PAAF1, PACS1, PAIP1, PAK1, PARD3, PAX7, PAX9, PCF11, PCIF1, PCNA, PCNX1, PDCD4, PDE2A, PFDN4, PLA2G5, PLAAT2, PLCB1, PLK2, PLPP1, POLR1D, PPFIA1, PPM1A, PPP1R13L, PPP2CB, PPP2R2B, PPP3CC, PPP6R3, PRDM16, PRKCI, PRNP, PSD3, PSMA6, PSMC6, PTDSS1, PTPRC, PYGB, RAB5A, RAB6A, RAD9A, RAE1, RAF1, RBBP8, RBM28, RGS1, RIOX2, RIPK4, RNF114, ROMO1, ROPN1L, RPL30, RPS21, RTRAF, RUNX2, RXRG, S100A3, SAXO6, SCN10A, SDHA, SERPINH1, SF3B2, SGCD, SHANK2, SKAP2, SKP2, SLC1A2, SLC1A3, SLC29A2, SLC6A1, SLPI, SMAD1, SMAD4, SMAD5, SNAPC1, SPAG1, SRP54, SSRP1, STARD10, STEAP3, STK39, SYNPO2L, SYTL2, TATDN1, TGFBR2, TGM5, TGS1, TLR4, TMED10, TNC, TNFSF11, TNR, TP53RK, TP63, TPO, TRIM29, TRIO, TSC1, TWIST1, TXNDC5, TYMS, UBE2C, VPS53, VTI1B, WASF3, WFDC8, WNT7A, WRN, YAP1, YES1, ZBTB46, ZHX1, ZMYND8, ZNF217, ZNF91

Column: 41598_2018_30579_MOESM2_ESM.xlsx-Proteomics-GeneSymbolUsedByAuthor
Caption: among 95 total unique genes harboring one or more risk variants (Supplementary Dataset # **2**)  Dataset 2
Genes (543): A1BG, A2ML1, ABCA4, ABCC1, ACLY, ACTA1, ACTA2, ACTBL2, ACTN2, ADH1A, ADIRF, ADPRS, AFF4, AGO2, AK1, AK2, AKR1A1, AKR1B10, AKR1C1, AKR1C2, ALB, ALDH1A1, ALDH3A1, ALDOA, ALDOC, ANXA1, ANXA2, AOC3, AP2A1, APC, APEH, APEX1, APOA2, APP, AQP3, ARHGAP29, ARHGDIA, ARHGDIB, ARHGEF18, ARID4A, ARPC4, ATP1A1, B2M, B4GALT1, B4GALT5, BCL2, BPIFB2, BPIFC, BSG, C1QBP, CA1, CA3, CALML5, CALR, CAND1, CAP1, CAPN1, CAV1, CBR1, CBR3, CCT4, CCT5, CCT6A, CCT7, CCT8, CD44, CDC25B, CDC37, CDH1, CES1, CFL1, CGRRF1, CHM, CKB, CKM, CKMT1B, CLCA4, CLDN3, CLIC3, CLIP1, CLSTN1, CLTC, CNDP2, CNN1, CNN2, COL12A1, COL1A2, COL5A1, COL5A2, COL6A1, COL6A2, CP, CPA3, CRABP1, CRABP2, CRNN, CRYAB, CS, CSRP1, CST3, CSTA, CSTB, CTSB, CTSD, CTSH, CTTN, CYCS, CYRIB, DAB2, DARS1, DCD, DCN, DES, DHX9, DIABLO, DKK1, DNAH3, DNHD1, DPP3, DSG2, DUSP6, ECI1, ECRG4, EEF1D, EEF1G, EEF2, EFEMP1, EGFR, EIF3A, EIF3F, EIF3L, EIF4A1, EIF5A, EIF5AL1, ELANE, EML1, ENO1, ENO2, EP300, EP400, EPPK1, ETFA, ETHE1, EVPL, EZR, FADD, FAH, FASN, FBLN1, FDPS, FEN1, FHIT, FHL1, FKBP1A, FLNA, FLNB, FSCN1, FTH1, G6PD, GABRB2, GANAB, GAPDH, GBP6, GCLC, GDI2, GGH, GIT1, GLOD4, GNAQ, GNPDA1, GNPDA2, GNPNAT1, GOLPH3, GOLT1B, GOT1, GOT2, GPC1, GPI, GPX3, GSN, GSR, GSS, GSTM1, GSTM3, GSTO1, GSTP1, H1-1, H1-2, H1-5, H2AC13, H2AX, H2AZ1, H2BC13, H2BC14, H2BC17, H2BC21, H3-3A, H4C1, H4C9, HARS1, HBA2, HBB, HBD, HBE1, HDGF, HEXB, HK1, HLA-C, HMGB2, HNRNPA1, HNRNPA1L2, HNRNPA2B1, HNRNPA3, HNRNPAB, HNRNPC, HNRNPCL1, HNRNPF, HNRNPH1, HNRNPH2, HNRNPK, HNRNPM, HNRNPR, HNRNPU, HSP90AA1, HSP90AB1, HSP90B1, HSPA1A, HSPA1L, HSPA4, HSPA5, HSPA9, HSPB7, HSPD1, HSPE1, IDH1, IDS, IGFBP7, IL1RN, IL6, ILF3, IPO4, IPO5, IQGAP1, ISG15, ISOC1, ITGB1, KATNAL2, KBTBD3, KCTD12, KLF4, KLK6, KPNB1, KRT1, KRT10, KRT13, KRT14, KRT16, KRT17, KRT19, KRT2, KRT20, KRT24, KRT4, KRT6A, KRT6B, KRT7, KRT71, KRT77, KRT78, KRT8, KRT9, LAMA5, LAMB4, LAMC2, LAP3, LCN2, LCP1, LDHAL6B, LGALS3BP, LGALS7, LGMN, LMOD1, LPP, LRP1B, LRRIQ1, LTF, LY6K, LYN, MACROH2A1, MAT2B, MB, MBLAC2, MCAM, ME1, MED15, MEDAG, METAP2, MMP1, MMP10, MMP13, MMP2, MMP7, MMP9, MSANTD1, MTA1, MTIF2, MTPN, MX1, MXRA5, MYDGF, MYH11, MYH13, MYH3, MYH4, MYH6, MYH7, MYH9, MYL1, MYL2, MYL3, MYL6B, MYL9, NACA, NAMPT, NAP1L1, NAXE, NBPF11, NEFH, NFKB1, NID1, NME2, NMT1, NPM1, NSUN4, NUCLEOLIN, OGN, OSM, OTOP1, OTUB1, P4HB, PABPC4, PADI4, PAFAH1B2, PARK7, PCBP1, PCDH19, PCMT1, PDCD4, PDIA3, PDIA4, PDIA6, PDXK, PEBP1, PFKM, PFN2, PGAM1, PGD, PGK1, PGLS, PGM5, PGRMC1, PI3, PIK3C2B, PIWIL2, PKM, PLEC, PLIN3, PLS3, PNP, POSTN, PPIB, PPIL1, PPIP5K1, PPL, PRDX1, PRDX3, PRKCI, PRKCSH, PRKDC, PRPF19, PSAP, PSAT1, PSMA1, PSMA3, PSMA4, PSMA6, PSMA7, PSMB1, PSMB10, PSMB3, PSMB4, PSMB5, PSMD6, PSME1, PSME2, PTGS2, PTK6, PTMS, PTTG1, PTX3, PYCARD, PYGB, PYGL, PYGM, QSOX1, RAB11B, RAB7A, RAD51, RASA3, RBM8A, RBMS3, RBP1, REXO2, RIGI, RNH1, RO60, RPL13, RPL14, RPL17, RPL27A, RPLP0, RPLP1, RPN2, RPS13, RPS16, RPS2, RPS20, RPS23, RPS3, RPS7, RRAS, S100A11, S100A14, S100A16, S100A7, S100A7A, S100A8, S100A9, SBSN, SDC1, SDC4, SEC23A, SERPINA12, SERPINB1, SERPINB6, SERPINC1, SERPINE1, SERPINH1, SET, SF3B3, SFPQ, SHANK2, SHMT2, SLC1A5, SLC22A17, SLC25A31, SLC2A1, SLC34A3, SLC3A2, SMC1A, SNRPB, SNRPD1, SNRPD3, SNRPE, SNRPN, SOD1, SOD2, SOX2, SPARC, SPHK1, SPR, SPRR3, SPTAN1, SPTBN1, SRSF1, SSB, STAT1, STIL, STOML2, STON1, STRBP, SUB1, SYNCRIP, TAF15, TCP1, TF, TFG, TFRC, TGFBI, TGM2, TGM3, THBS1, THY1, TIAM1, TIMP1, TIMP3, TKT, TMPO, TNIK, TNNI1, TNNT2, TNRC6A, TOP3B, TPM1, TPM2, TPM3, TPSAB1, TPSB2, TPSD1, TPT1, TRAP1, TSNAXIP1, TTLL9, TUBA1C, TUBB, TUBB3, TUBB4B, TUBB6, TUFM, TXNDC17, TXNDC5, TXNRD1, TYMP, ULK1, UPK1A, VCL, VCP, VDAC2, VPS26A, VWA1, WAPL, WARS1, WDHD1, XRCC5, XRCC6, YBX1, YWHAB, YWHAE, YWHAG, YWHAZ, ZDBF2, ZNF518B, ZSWIM1

Column: 41598_2018_30579_MOESM2_ESM.xlsx-Methlylation-GeneSymbolUsedByAuthor
Caption: among 95 total unique genes harboring one or more risk variants (Supplementary Dataset # **2**)  Dataset 2
Genes (70): ADAMTS18, AHRR, APBA1, APBA2, APC, ARFRP1, ARHGAP24, ARHGAP4, BRCA1, CACNA1G, CDH1, CDH11, CDH13, CDKN2A, CDX2, CLDN3, CRABP1, CRIP1, CRLF1, DAPK1, DCC, DLC1, ECRG4, EDNRB, EP300, FHIT, GPX3, GRIN2B, GSTP1, HBA2, HLA-B, HLTF, HSPB2, KAT2B, KCNMA1, MGMT, MLH1, MRPL28, MSH2, MT1G, MT3, NEFH, NELL1, PCDH10, PCDH17, PRDM2, PTPRO, PTX3, RARB, RASSF1, RB1, RBP1, RUNX3, SCGB3A1, SFRP1, SFRP2, SLC22A17, SOCS1, SSBP2, SST, TCEAL1, TIMP3, TMEFF2, UCHL1, UPK1A, VHL, WIF1, WNT5A, WWOX, ZNF382

Column: 41598_2018_30579_MOESM2_ESM.xlsx-Histone_Modification-GeneSymbolUsedByAuthor
Caption: among 95 total unique genes harboring one or more risk variants (Supplementary Dataset # **2**)  Dataset 2
Genes (13): AGK, FHIT, KLF4, LRP1B, MTA1, NFKB1, PIK3C2B, PIK3CA, PTK6, RBMS3, SOX2, SPHK1, WDHD1
